Paper: PMC4837027
Source: Rummagene, which extracts columns of genes from supplementary tables. Genes are given as human symbols even where the study used another organism, and not in the table's order.

Column: v1.xml-Table_1-Not_enriched_in_astrocytes
Genes (9): E4F1 ELK1 GATA2 HIC1 HSF1 HSF2 NF1 STAT1 STAT6
